Source: Rummagene, which extracts columns of genes from supplementary tables. Genes are given as human symbols even where the study used another organism, and not in the table's order.

Genes (8): AGT, AGTR1, CYBB, CYP11B2, MT-CO2, NOS3, NOX1, NOX4
Column: 13293_2020_Article_340.nxml--Primer
Caption: then run on SDS-PAGE gels. Proteins were transferred to nitrocellulose membranes and stained for CYP**1**  Primer sequences for qRT-PCRAGTAT1RAT2RReninCYP11B2eNOSNOX1NOX2NOX4COX2

Paper: PMC7685592
